Gene lists read by software from the paper's tables and supplementary files (Rummagene). Names were converted to human gene symbols, whatever the organism studied; row order is not kept.

Genes (6): CDKN2A, FGFR3, KDM6A, PIK3CA, STAG2, TP53
Column: genes-12-00333.nxml--Biomarker
Caption: **Table 4**  Molecular functions of the most frequent biomarkers in upper urinary tract urothelial carcinomasFGFR3KMTD2TP53KDM6ASTAG2CDKN2APIK3CA

Paper: PMC7996334
